Source: Rummagene, which extracts columns of genes from supplementary tables. Genes are given as human symbols even where the study used another organism, and not in the table's order.

Genes (9): TAGAP, SDF2L1, PTAFR, HGFAC, DOK2, IL10RA, RELA, PDLIM5, CCR7
Column: v1.xml-Table_2-Gene

Paper: PMC9700438
